Source: Rummagene, which extracts columns of genes from supplementary tables. Genes are given as human symbols even where the study used another organism, and not in the table's order.

Genes (2031): AAAS AATF ABCB1 ABCC4 ABCD3 ABCE1 ABCF1 ABCF2 ABCF3 ABHD17A ABHD17B ABRAXAS1 ACACA ACADVL ACBD3 ACIN1 ACLY ACSL1 ACSL3 ACSL4 ACTA2 ACTB ACTN4 ACTR1A ADAM15 ADAMTS1 ADAP1 ADAR ADD1 ADD3 ADGRA3 ADGRE5 ADGRL2 AFG2A AGAP1 AGAP3 AGK AGPS AGTPBP1 AGTRAP AHNAK AHSA1 AIFM1 AKAP17A AKAP8 AKAP8L ALB ALDH18A1 ALDH3A2 ALG1 ALKBH2 ALKBH5 ALYREF AMMECR1L AMOT AMPD2 AMZ2 ANAPC7 ANKH ANKHD1 ANKRD17 ANKRD27 ANO6 ANP32A ANTXR1 ANXA11 ANXA2 ANXA5 ANXA6 AP1B1 AP1G1 AP1M1 AP2A1 AP2B1 AP2M1 AP3D1 AP3M1 APEX1 API5 APLP2 APMAP APOBEC3A APOBEC3C APP APTX AQR ARAF ARCN1 ARF3 ARG1 ARHGAP10 ARHGAP19 ARHGAP39 ARHGEF2 ARHGEF39 ARHGEF40 ARID1A ARL1 ARL6IP4 ARL6IP5 ARRB1 ARRB2 ARRDC1 ASCC3 ASF1A ASPH ASTE1 ATAD3A ATG9A ATL2 ATP11A ATP11B ATP11C ATP13A3 ATP1A1 ATP1B3 ATP2A2 ATP2B1 ATP2C1 ATP5F1A ATP5F1B ATP5F1C ATP5PO ATP6AP1 ATP6V0A1 ATP6V0A2 ATP6V0C ATP6V0D1 ATP6V1A ATP6V1B2 ATP6V1E1 ATP6V1H ATP7A ATP7B ATP8A1 ATP8B2 ATP9A ATR ATXN2L AUH AUP1 AURKB AXIN1 BABAM1 BABAM2 BAG2 BAIAP2 BAIAP2L1 BARD1 BBX BCAR1 BCAR3 BCAS2 BCL2L2 BCLAF1 BLM BLMH BMS1 BOP1 BPNT2 BRCC3 BRD7 BRD9 BRF2 BRIX1 BSG BUB3 BUD13 BUD23 BUD31 BYSL C19orf47 C1QA C1QB C1QBP C1QTNF1 C1R C1orf174 C1orf35 C20orf204 C3 CACHD1 CACNB2 CACTIN CAD CALML5 CAMSAP2 CAND1 CANX CAPN1 CAPZA1 CAPZA2 CARNMT1 CAV1 CBR1 CBX1 CBX4 CBX6 CBX8 CC2D1A CC2D1B CCAR1 CCAR2 CCDC12 CCDC124 CCDC137 CCDC34 CCDC47 CCDC59 CCDC9 CCNK CCNT1 CCT2 CCT3 CCT4 CCT5 CCT6A CCT7 CCT8 CD276 CD2BP2 CD302 CD81 CDC14C CDC20 CDC27 CDC40 CDC42 CDC42BPB CDC42EP1 CDC45 CDC50A CDC5L CDC7 CDC73 CDCA8 CDH2 CDK1 CDK11B CDK12 CDK17 CDK2 CDK5RAP1 CDK9 CDKN2AIP CDSN CEBPZ CELF1 CEMIP2 CENATAC CENPM CENPU CENPV CEP170 CEP44 CEP78 CEPT1 CERS2 CFAP20 CFAP410 CFL1 CHAMP1 CHD4 CHEK1 CHERP CHID1 CHTOP CIRBP CISD2 CKAP2 CKAP4 CKAP5 CLASP1 CLASP2 CLCC1 CLCN5 CLDND1 CLINT1 CLK1 CLPB CLPX CLTC CMAS CMSS1 CMTM8 CNNM3 CNOT1 CNOT10 CNOT11 CNOT3 CNOT7 CNP COA7 COIL COL14A1 COL6A3 COMMD2 COMMD4 COMMD8 COMT COPA COPB1 COPB2 COPE CORO1C CPD CPNE1 CPNE3 CPSF1 CPSF2 CPSF3 CPSF4 CPSF6 CPSF7 CPT2 CPVL CREBBP CRIPT CRKL CRNKL1 CRTC2 CS CSDE1 CSE1L CSN1S1 CSNK1A1 CSNK1E CSNK1G2 CSNK2A1 CSNK2A2 CSNK2B CSTF1 CSTF2 CSTF2T CSTF3 CT45A6 CTBP2 CTNNA1 CTNNB1 CTNNBL1 CTNND1 CTR9 CTSD CUL1 CUL3 CUL4A CUTC CWC22 CWC25 CWC27 CWF19L1 CWF19L2 CXXC1 CYB5R3 CYP51A1 DAGLB DARS1 DAZAP1 DBR1 DCAF12 DCAF13 DCAF4 DCAF7 DCLK1 DCLRE1A DCP2 DCTN2 DCUN1D5 DDB1 DDOST DDR2 DDRGK1 DDX1 DDX10 DDX17 DDX18 DDX20 DDX21 DDX23 DDX27 DDX28 DDX31 DDX39A DDX39B DDX3X DDX41 DDX42 DDX46 DDX47 DDX49 DDX5 DDX50 DDX51 DDX52 DDX54 DDX55 DDX56 DDX6 DEK DEPDC1 DEPDC1B DGKA DHCR24 DHCR7 DHRS7B DHX15 DHX16 DHX29 DHX30 DHX33 DHX34 DHX35 DHX36 DHX37 DHX38 DHX40 DHX8 DHX9 DIAPH3 DIMT1 DIP2B DIPK2A DIS3 DKC1 DLAT DLG1 DLG3 DMAP1 DMXL2 DNAAF5 DNAJA1 DNAJA2 DNAJA3 DNAJB1 DNAJB11 DNAJB6 DNAJC10 DNAJC13 DNAJC17 DNAJC7 DNMT1 DNTTIP2 DOCK7 DPF2 DPM1 DPY19L1 DRAP1 DRG1 DSC1 DSC2 DSC3 DSG1 DSG2 DSP DTWD2 DUSP11 DYNC1H1 DYNC1I2 DYNC2H1 DYNC2I1 DYNC2I2 DYNC2LI1 DYRK1A EBF3 EBNA1BP2 EBP ECE1 ECT2 ECT2L EDC3 EDC4 EDF1 EED EEF1A1 EEF1A2 EEF1B2 EEF1G EEF2 EEFSEC EEIG2 EFTUD2 EHD4 EIF1AY EIF2A EIF2B1 EIF2B4 EIF2S1 EIF2S2 EIF2S3 EIF3A EIF3B EIF3CL EIF3D EIF3E EIF3F EIF3G EIF3H EIF3I EIF3L EIF3M EIF4A1 EIF4A3 EIF4B EIF4E EIF4ENIF1 EIF4G1 EIF5A EIF5B EIF6 ELAVL1 ELAVL2 ELAVL3 ELOA ELOB ELOC ELP1 ELP3 EMD EME1 EMG1 ENPP4 EPB41 EPB41L2 EPB41L4B EPB41L5 EPHA2 EPHX1 EPRS1 ERAL1 ERBIN ERC2 ERCC2 ERCC3 ERGIC1 ERGIC2 ERH ERI1 ERLIN2 ERP44 ESRRA ESS2 ESYT1 ESYT2 ETF1 ETFA EWSR1 EXOC1 EXOC4 EXOSC10 EXOSC2 EXOSC3 EXOSC7 EXOSC9 EZH2 EZR F11R FAF2 FAM117B FAM120A FAM120B FAM133B FAM50A FAM76A FAM76B FANCD2 FARSA FARSB FASN FASTKD5 FAU FBL FCF1 FCGRT FEM1B FEN1 FIP1L1 FKBP8 FLII FLNA FLNB FLOT2 FMR1 FOXF1 FOXG1 FOXM1 FRA10AC1 FRG1 FSAF1 FTSJ3 FUBP1 FUBP3 FUCA1 FUS FXR1 FXR2 FYTTD1 G3BP1 G3BP2 GADD45GIP1 GAK GALNT2 GANAB GAPDH GART GATA6 GATAD1 GBA1 GCN1 GEMIN4 GEMIN5 GET3 GGH GJA1 GLUD1 GLYR1 GNA11 GNA12 GNA13 GNAI3 GNAS GNB1 GNL2 GNL3 GNL3L GOLGA2 GOLGA4 GOLGA7 GOLT1B GORAB GPATCH1 GPATCH4 GPATCH8 GPC6 GPN1 GPR107 GPR180 GRB10 GRK6 GRWD1 GTF2B GTF2E2 GTF2F1 GTF2F2 GTF2H2 GTF2H3 GTF2H4 GTF2I GTF3C3 GTF3C4 GTF3C5 GTPBP1 GTPBP10 GTPBP2 GTPBP4 GTPBP6 GTPBP8 GUF1 GYS1 H1-0 H1-10 H1-2 H1-3 H1-4 H2AC20 H2AZ1 H2BC11 H2BC12 H3C12 H4C16 HACD3 HACL2 HADHA HADHB HASPIN HAT1 HAUS8 HAX1 HBD HBS1L HCFC1 HDAC1 HDAC2 HDAC6 HDGF HDGFL2 HEATR1 HEATR3 HECA HELLS HIRA HLA-A HLA-B HLA-C HM13 HMGXB4 HMMR HNRNPA0 HNRNPA1 HNRNPA1L3 HNRNPA2B1 HNRNPA3 HNRNPAB HNRNPC HNRNPD HNRNPDL HNRNPF HNRNPH1 HNRNPH2 HNRNPH3 HNRNPK HNRNPL HNRNPLL HNRNPM HNRNPR HNRNPU HNRNPUL1 HNRNPUL2 HOXA5 HOXB5 HOXB6 HOXB9 HP1BP3 HSD17B10 HSD17B11 HSD17B12 HSD17B4 HSDL2 HSP90AA1 HSP90AB1 HSP90B1 HSPA13 HSPA14 HSPA1A HSPA1L HSPA4 HSPA4L HSPA5 HSPA6 HSPA8 HSPA9 HSPB1 HSPD1 HSPH1 HTATSF1 IARS1 IBA57 IGF2BP1 IGF2BP2 IGF2BP3 IGF2R IGLL5 IK IKZF4 IL1RAP ILF2 ILF3 IMMT IMP3 IMP4 IMPDH2 INF2 INO80B INPP4A INPPL1 INSR INTS11 INTS6 IPO4 IPO5 IPO7 IQGAP1 IQGAP2 IQGAP3 IQSEC1 IRAK1 IRS4 ISG20L2 ISY1 ITFG1 ITGA5 ITGAV ITGB1 ITGB5 ITM2B ITM2C ITSN1 IWS1 JAK1 JPH1 JUP KARS1 KAT6A KATNA1 KBTBD3 KCTD18 KDM3B KDM4B KDM4D KHDRBS1 KHDRBS3 KHSRP KIAA0319L KIAA1549 KIDINS220 KIF22 KIF23 KIF2A KIF2C KIFBP KIFC1 KIN KLF16 KLHDC4 KLHL20 KLHL22 KNOP1 KNTC1 KPNA1 KPNA2 KPNA3 KPNA4 KPNB1 KRI1 KRR1 KRT1 KRT10 KRT14 KRT16 KRT17 KRT2 KRT5 KRT6A KRT6B KRT78 KRT9 KSR1 KTN1 LAMP2 LAMTOR3 LANCL1 LANCL2 LARP1 LARP4 LARP4B LARP7 LARS1 LAS1L LBR LDLR LECT2 LENG8 LEO1 LIMK2 LIN28B LIN9 LLGL1 LLPH LMAN1 LMAN2 LMBRD1 LMNB1 LMNB2 LNPEP LONP1 LRCH2 LRP1 LRP2 LRP8 LRPPRC LRRC40 LRRC41 LRRC47 LRRC57 LRRC59 LRWD1 LSM14B LSM2 LSM3 LSM4 LSM7 LSS LTV1 LUC7L LUC7L2 LUC7L3 LYAR M6PR MACF1 MACIR MACROH2A1 MACROH2A2 MADD MAGED1 MAGED2 MAGI1 MAGOH MAGOHB MAP1A MAP1B MAP2K7 MAP3K20 MAP4K4 MAP7 MAP7D1 MAP7D2 MAP7D3 MAP9 MAPK1 MARK1 MARK2 MARK3 MARK4 MARS1 MATR3 MBD3 MCAT MCM3 MCM3AP MCM5 MCM7 MCM8 MDH2 MEAF6 MED1 MED19 MED23 MED24 MED4 MELK MEPCE METTL13 METTL17 METTL8 MFAP1 MFGE8 MFN2 MFSD6 MICU1 MICU2 MID1 MID2 MINK1 MIOS MKLN1 MKRN2 MLEC MMS19 MOGS MORF4L1 MORF4L2 MOXD1 MPDU1 MPG MPHOSPH10 MPRIP MRC2 MRE11 MRGBP MRM2 MRM3 MRPL10 MRPL14 MRPL16 MRPL17 MRPL22 MRPL37 MRPL39 MRPL4 MRPL40 MRPL41 MRPL45 MRPL46 MRPL48 MRPL55 MRPL9 MRPS22 MRPS23 MRPS27 MRPS34 MRPS7 MRPS9 MRTO4 MSH6 MSI1 MSI2 MSL3 MSN MT-CO2 MTA1 MTA2 MTARC1 MTCH2 MTDH MTF2 MTHFD1 MTHFD1L MTHFD2 MTMR1 MTMR14 MTMR6 MTOR MTPAP MTREX MUS81 MVB12A MYADM MYBBP1A MYEF2 MYH10 MYH9 MYL6 MYO1B MYO1C MYO1D MYO1E MYO3A MYO6 NAA40 NACA NACC1 NAP1L1 NAP1L4 NAPA NAPG NARS1 NAT10 NBAS NBN NCAPG NCAPG2 NCBP1 NCBP2 NCBP3 NCLN NCOA5 NCOR1 NCOR2 NCR3LG1 NCSTN NDE1 NDEL1 NDUFA6 NDUFA8 NDUFA9 NDUFS2 NDUFS3 NDUFS7 NDUFS8 NECTIN2 NEK1 NEK4 NELFA NELFB NELFE NEO1 NET1 NF1 NF2 NFKBIL1 NFX1 NFYA NGDN NHERF2 NHP2 NIFK NIP7 NIPSNAP1 NKAP NKAPD1 NKRF NKTR NME1 NME7 NMT1 NOB1 NOC2L NOC3L NOC4L NOL10 NOL11 NOL12 NOL7 NOL9 NOLC1 NOM1 NOMO3 NONO NOP14 NOP2 NOP53 NOP56 NOP58 NOSIP NPM1 NR2F1 NRAS NRDE2 NSA2 NSDHL NSF NSMCE4A NSRP1 NSUN2 NSUN4 NSUN5 NTHL1 NTPCR NUBPL NUCB2 NUCLEOLIN NUDC NUDT16L1 NUDT21 NUFIP2 NUMB NUP133 NUP153 NUP155 NUP160 NUP188 NUP205 NUP210 NUP35 NUP42 NUP54 NUP85 NUP93 NUSAP1 NXF1 NXT1 OAT OBSL1 OCLN OCRL OGDH ORC3 ORC4 OSBP OSBPL11 OSBPL3 OSBPL6 OSBPL7 OSBPL8 OSBPL9 OSGEP OTUD3 OTUD4 P4HB PABPC1 PABPC4 PABPN1 PACC1 PACSIN3 PAF1 PAFAH1B1 PAK1IP1 PARD6B PARP1 PAXBP1 PCBP1 PCBP2 PCBP3 PCF11 PCID2 PCM1 PCMT1 PCMTD2 PCNA PCYOX1 PCYOX1L PCYT1A PDCD11 PDCD2 PDCD2L PDCD6 PDCD6IP PDE7A PDHB PDHX PDIA3 PDIA5 PDIA6 PELO PELP1 PES1 PFKL PGRMC1 PHAX PHB1 PHB2 PHC2 PHF3 PHF6 PHGDH PI4K2A PIAS1 PIGU PIK3C2A PINX1 PIPOX PITRM1 PITX3 PKM PKN2 PKN3 PKP2 PLAT PLBD2 PLCB3 PLCD3 PLCH2 PLD3 PLEC PLEKHO1 PLIN3 PLK1 PLRG1 PLXDC2 PNN PNO1 POC1A POC1B PODXL POLDIP2 POLDIP3 POLR1A POLR1B POLR1C POLR1E POLR1F POLR1G POLR2A POLR2B POLR2C POLR2H POLR2I POLRMT POP1 POP7 POR PPIA PPIB PPIE PPIG PPIH PPIL1 PPIL2 PPIL3 PPIL4 PPOX PPP1CA PPP1CB PPP1CC PPP1R9A PPP2CB PPP2R1A PPP2R2A PPWD1 PQBP1 PRC1 PRDX1 PRDX3 PRKAB1 PRKAB2 PRKAG1 PRKAR2A PRKCI PRKDC PRKRA PRKRIP1 PRMT1 PRMT5 PRORP PRP4K PRPF19 PRPF3 PRPF31 PRPF38A PRPF4 PRPF40A PRPF6 PRPF8 PRPS1 PRPSAP1 PRPSAP2 PRRC1 PRRC2A PRXL2A PSEN1 PSIP1 PSMA2 PSMA4 PSMB2 PSMC2 PSME3 PSPC1 PTBP1 PTBP2 PTCD1 PTCH1 PTGES2 PTPN13 PTPN14 PTPN3 PTPN9 PTPRF PTRH1 PTRH2 PUF60 PUM1 PUM2 PURA PUS1 PWP1 PWWP3A PXDN PXK PYCR1 PYCR2 QKI QSOX2 RAB10 RAB11A RAB11B RAB11FIP1 RAB11FIP2 RAB11FIP5 RAB14 RAB18 RAB1A RAB1B RAB21 RAB2A RAB31 RAB32 RAB35 RAB4A RAB5A RAB5B RAB5C RAB6A RAB7A RAB9A RABL6 RACGAP1 RACK1 RAD21 RAD50 RAD51C RAD54B RAD54L RAE1 RAI14 RALB RALGAPA1 RALGAPB RALY RAN RANBP2 RANGAP1 RAP1B RAP2B RAPH1 RAVER1 RBBP4 RBBP6 RBBP7 RBFA RBFOX2 RBM10 RBM12B RBM14 RBM15 RBM15B RBM17 RBM22 RBM23 RBM25 RBM26 RBM27 RBM28 RBM3 RBM33 RBM39 RBM4 RBM42 RBM44 RBM45 RBM5 RBM6 RBM7 RBM8A RBMS1 RBMX RBMX2 RBMXL1 RBPJ RCC1 RCC1L RCC2 RDX RECQL4 REXO4 RFC1 RFC2 RFC4 RFC5 RIC8A RICTOR RIF1 RIOK1 RIOK2 RIOX2 RITA1 RNASEL RNF138 RNF168 RNF2 RNF25 RNF40 RNGTT RNMT RNPS1 RO60 RP2 RP9 RPA1 RPF1 RPL10 RPL10A RPL11 RPL12 RPL13 RPL13A RPL14 RPL15 RPL17 RPL18 RPL18A RPL19 RPL21 RPL22 RPL22L1 RPL23 RPL23A RPL24 RPL27 RPL27A RPL28 RPL29 RPL3 RPL30 RPL31 RPL35 RPL35A RPL36A RPL37A RPL38 RPL39 RPL4 RPL5 RPL6 RPL7 RPL7A RPL7L1 RPL8 RPLP0 RPLP1 RPLP2 RPN1 RPN2 RPP25L RPP30 RPRD2 RPS10 RPS11 RPS13 RPS14 RPS15 RPS15A RPS16 RPS17 RPS18 RPS19 RPS19BP1 RPS2 RPS20 RPS23 RPS24 RPS25 RPS26 RPS27 RPS27L RPS28 RPS3 RPS3A RPS4X RPS5 RPS6 RPS7 RPS8 RPS9 RPSA RPUSD3 RPUSD4 RRP1 RRP12 RRP15 RRP1B RRP36 RRP7A RRP8 RRS1 RSBN1L RSL1D1 RSRC1 RTCB RTKN RTN3 RTN4 RTRAF RUVBL1 RUVBL2 RXRB RYR1 SAC3D1 SACM1L SAFB SAFB2 SALL2 SAMHD1 SAMM50 SAP18 SAP30BP SARNP SART1 SBF1 SBK3 SCAF1 SCAF11 SCAF4 SCAF8 SCAMP1 SCAMP2 SCAMP3 SCARB1 SCFD1 SCP2 SCRIB SCYL2 SDCBP SDE2 SDF2L1 SEC11A SEC13 SEC16A SEC24B SEC63 SECISBP2L SEH1L SELENOH SEMA4C SENP1 SENP2 SEPTIN7 SERBP1 SERINC1 SERPING1 SERPINH1 SET SETD2 SETD3 SF1 SF3A1 SF3A2 SF3A3 SF3B1 SF3B2 SF3B3 SF3B4 SF3B6 SFPQ SFSWAP SFT2D1 SFT2D2 SFXN1 SGF29 SGPL1 SH2D3A SHB SHMT1 SHMT2 SIGMAR1 SIN3A SINHCAF SIRT7 SKA1 SKA3 SKIC8 SLBP SLC11A2 SLC12A2 SLC12A9 SLC16A1 SLC19A2 SLC1A1 SLC1A3 SLC1A5 SLC23A2 SLC25A11 SLC25A3 SLC25A5 SLC25A6 SLC29A1 SLC2A1 SLC2A3 SLC2A4 SLC30A7 SLC35F1 SLC35F2 SLC38A1 SLC38A2 SLC39A10 SLC3A2 SLC46A1 SLC4A7 SLC5A6 SLC6A15 SLC7A1 SLC7A3 SLC7A5 SLC7A6 SLC9A6 SLCO4C1 SLIT2 SLTM SLU7 SLX4IP SLX9 SMAD3 SMAD5 SMARCA1 SMARCA4 SMARCA5 SMARCC1 SMARCD2 SMC1A SMC2 SMC3 SMC6 SMCHD1 SMG6 SMN2 SMNDC1 SMOC1 SMU1 SMURF2 SNAP47 SND1 SNIP1 SNRNP200 SNRNP40 SNRNP48 SNRNP70 SNRPA SNRPA1 SNRPB SNRPB2 SNRPC SNRPD1 SNRPD2 SNRPD3 SNRPE SNW1 SNX1 SNX2 SNX27 SNX33 SNX5 SNX6 SNX8 SNX9 SOAT1 SON SORT1 SPART SPCS2 SPEN SPG21 SPHK2 SPICE1 SPOUT1 SPRYD7 SPTAN1 SPTBN1 SPTBN2 SREK1 SRP14 SRP54 SRP68 SRP72 SRP9 SRPK1 SRPK2 SRPRB SRRM1 SRRM2 SRRT SRSF1 SRSF10 SRSF11 SRSF2 SRSF3 SRSF4 SRSF5 SRSF6 SRSF7 SRSF9 SSB SSBP1 SSR4 SSRP1 SSX2IP STAG2 STAU1 STEAP3 STEEP1 STIM1 STK10 STK35 STRAP STRBP STT3A STT3B STX10 STX12 STX16 STX5 STX6 STX7 STX8 STXBP2 STXBP3 SUB1 SUGP1 SUGP2 SUGT1 SUPT16H SUPT20H SUPT5H SURF4 SV2A SYF2 SYMPK SYNCRIP SYNGR1 SYNGR2 SYNGR3 SYP SYPL1 SYT1 TAF10 TAF15 TAF1C TAF2 TAF3 TAF4 TAF6 TAF7 TAF8 TAOK1 TAOK2 TARDBP TARS1 TARS2 TASOR TASOR2 TATDN2 TBC1D10B TBC1D24 TBL2 TBL3 TBP TCAF1 TCEANC2 TCERG1 TCF25 TCOF1 TCP1 TEDC2 TERF2 TEX10 TFB1M TFCP2 TFIP11 TFRC THAP11 THOC1 THOC2 THOC3 THOC5 THOC6 THOC7 THRAP3 THYN1 TIAL1 TIMM44 TIMM50 TIMP3 TJP1 TM9SF2 TM9SF3 TMA16 TMCC3 TMED10 TMED2 TMED4 TMED5 TMED9 TMEM106C TMEM109 TMEM116 TMEM123 TMEM165 TMEM184C TMEM222 TMEM43 TMEM50A TMEM50B TMEM63A TMEM70 TMPO TMT1A TMX1 TNPO1 TNPO3 TOE1 TOLLIP TOMM40 TOP1 TOP2A TOR1AIP1 TP53 TP53RK TPBG TPI1 TPP1 TPP2 TRA2A TRA2B TRAPPC4 TRIM2 TRIM21 TRIM28 TRIM3 TRIM33 TRIM4 TRIM41 TRIP13 TRMT1 TRMT10C TRMT112 TRMT2A TRPT1 TSLIG2 TSLIG3A TSLIG3B TSLIG3C TSPAN6 TSPYL1 TSR1 TSR2 TSR3 TTC1 TTC14 TTC5 TUBA1A TUBA4A TUBB TUBB2A TUBB4B TUBB6 TUBD1 TUBE1 TUBG1 TUBGCP2 TUBGCP4 TUFM TVP23C TXN TXNDC5 TXNL4A TYK2 U2AF1 U2AF2 U2SURP UACA UBAP2L UBB UBE3C UBE3D UBTF UHRF1 UIMC1 UNC13B UPF1 UPF2 UPF3A UPF3B UQCRC1 UQCRC2 URB1 USP11 USP22 USP3 USP39 USP42 USP6NL USP7 USP9Y UTP11 UTP14A UTP15 UTP3 UTP4 VAMP2 VAMP7 VAPA VAPB VARS1 VAT1 VCP VDAC1 VDAC2 VDAC3 VIM VIRMA VLDLR VPS13C VPS26A VPS26B VPS29 VPS35 VPS39 VPS45 VPS4A VPS72 VRK1 VTN WAC WARS2 WBP11 WDFY1 WDR11 WDR12 WDR13 WDR25 WDR26 WDR3 WDR33 WDR36 WDR43 WDR46 WDR48 WDR5 WDR59 WDR6 WDR75 WDR77 WDR83 WHR1 WRAP53 WRAP73 WTAP WWP1 WWP2 XAB2 XPO7 XPR1 XRCC5 XRCC6 XRN1 XRN2 YBEY YBX1 YBX3 YEATS2 YES1 YIPF2 YIPF6 YJU2B YLPM1 YRDC YTHDC1 YTHDF1 YTHDF2 YWHAE ZBTB21 ZC3H11A ZC3H13 ZC3H14 ZC3H15 ZC3H18 ZC3H7B ZC3HAV1 ZCCHC10 ZCCHC17 ZCCHC9 ZFC3H1 ZFHX3 ZFP91 ZFR ZIC2 ZMYM1 ZNF207 ZNF24 ZNF276 ZNF280A ZNF318 ZNF326 ZNF512 ZNF589 ZNF593 ZNF598 ZNF638 ZNF653 ZNF687 ZNF830 ZNHIT6 ZRANB2 ZRANB3
Column: 41586_2025_9853_MOESM6_ESM.xlsx-CAAP1_IP-MS-Unnamed_3

Paper: PMC12779559
